Paper: PMC11111506
Gene lists read by software from the paper's tables and supplementary files (Rummagene). Names were converted to human gene symbols, whatever the organism studied; row order is not kept.

Column: 432_2024_5786_MOESM2_ESM.xlsx-Table_S1-Table_S1_The_correlation_between_mRNA_and_methylation_expression_of_driver_methylation_genes_DMGs_in_TCGA
Genes (146): ADAM32, ADCY5, AGTR1, AKR1B1, AKR7A3, ALDH1A2, ALDOC, ALPL, ALX1, AQP1, ARHGDIB, ASCL2, ASPG, BCL11B, CA10, CALCA, CD40, CHL1, CLDN6, CNRIP1, CPEB1, CR1L, CTNND2, CXCL5, DIO3, DMRT3, DMRTA2, EFS, EGFLAM, EID3, ELOVL4, EPHX3, EYA4, FABP5, FAM110B, FES, FGF12, FILIP1, FOXB1, FOXI3, FZD10, GABRG3, GATA3, GCLC, GJB6, GLB1L3, GNG11, GPR27, GRIN2C, HORMAD2, HOXA1, HOXA10, HOXA4, HOXB2, HOXB4, HOXB7, HOXB8, HOXB9, HOXC10, HOXC4, HOXD4, HOXD8, HSPB2, HTR1B, IFFO1, IGF2BP1, IGF2BP3, KCNA3, KCNB2, KIAA1614, LAMA4, LRRC4, MSC, MSX2, MTMR7, MYADM, MYO3A, NEFH, NELL1, NKAPL, NRN1, NTF3, NUAK1, PCDHA6, PCDHB15, PCDHB5, PCSK1, PHYHIPL, PIK3R5, PKP1, PLEKHA6, PLTP, PLVAP, PM20D1, POMC, PPP1R14A, PPP1R16B, PRDM6, PROM1, PRR15, PXMP4, RASIP1, REC8, RNF212, RNLS, ROBO3, SETBP1, SFRP1, SGK1, SIM2, SLFN11, SMOC1, SOX11, STAB1, STAG3, STC2, SYCP2L, TBX1, TBX18, TCF21, TDRD10, TFAP2A, TMEM171, TOX, TPM1, TRIM36, TRIM61, WNT10A, XKR6, ZEB2, ZNF135, ZNF229, ZNF256, ZNF300, ZNF329, ZNF418, ZNF471, ZNF486, ZNF560, ZNF570, ZNF582, ZNF671, ZNF829, ZSCAN1, ZSCAN18, ZSCAN23

Column: 432_2024_5786_MOESM2_ESM.xlsx-Table_S2-Table_S2_The_correlation_between_mRNA_and_methylation_expression_of_driver_methylation_genes_DMGs_in_CPTAC
Genes (111): ADAM32, AGTR1, AKR1B1, ALDH1A2, ALPL, ASCL2, BCL11B, CA10, CALCA, CD40, CHL1, CLDN6, CNRIP1, CPEB1, CR1L, CTNND2, CXCL5, DMRTA2, EFS, EGFLAM, EID3, ELOVL4, EPHX3, EYA4, FABP5, FAM110B, FES, FGF12, FOXB1, FZD10, GABRG3, GATA3, GCLC, GJB6, GLB1L3, GPR27, GRIN2C, HORMAD2, HOXA1, HOXA10, HOXA4, HOXB7, HOXB9, HOXD8, IFFO1, IGF2BP1, KCNA3, KCNB2, LAMA4, MSC, MTMR7, MYADM, MYO3A, NEFH, NELL1, NKAPL, NRN1, NTF3, NUAK1, PCDHA6, PCSK1, PHYHIPL, PIK3R5, PKP1, PLTP, PLVAP, POMC, PPP1R14A, PPP1R16B, PRDM6, PROM1, PRR15, PXMP4, RASIP1, REC8, RNF212, RNLS, ROBO3, SETBP1, SGK1, SIM2, SLFN11, SMOC1, STAG3, STC2, SYCP2L, TBX1, TDRD10, TFAP2A, TMEM171, TOX, TPM1, TRIM36, TRIM61, VAMP5, WNT10A, XKR6, ZEB2, ZNF135, ZNF229, ZNF256, ZNF329, ZNF418, ZNF471, ZNF560, ZNF570, ZNF582, ZNF671, ZNF829, ZSCAN1, ZSCAN18
